Paper: PMC6471149
Gene lists read by software from the paper's tables and supplementary files (Rummagene). Names were converted to human gene symbols, whatever the organism studied; row order is not kept.

Column: materials-12-00912.nxml--No; materials-12-00912.nxml--B1; materials-12-00912.nxml--B2; materials-12-00912.nxml--B3
Caption: layers, the results are combined to obtain a hierarchical integrated ranking, as shown in **Table 12**  Hierarchical comprehensive sortingC1C2C3C4C5C6C7
Genes (6): C2 C3 C6 C5 C7 C4A
